Paper: PMC12123450
Source: Rummagene, which extracts columns of genes from supplementary tables. Genes are given as human symbols even where the study used another organism, and not in the table's order.

Column: BRB3-15-e70606.nxml-TABLE_1-Gene
Genes (15): CRYAA CXCR4 DGKQ BAD CD40 CYP21A2 CDK4 CYBA BACH2 CACNA1S BCL2L11 ABCA1 AGER CYP20A1 DDAH2

Column: BRB3-15-e70606.nxml-TABLE_2-Gene
Genes (6): CR1 MAPK3 STAT3 TLR3 TNFRSF1A PARP1

Column: BRB3-15-e70606-s001.xlsx-Table_S2-Table_S2_1399_oxidative_stress_related_gene_names
Genes (181): TACO1 SFXN4 RAG2 ADAM10 SORCS2 SCN4B TPPP3 FAAH VDR SET GADD45B TARS2 GADD45G UCN2 PRDM10 CFAP410 ADSL MAPK8IP1 DYRK1A ALDH3B1 GAA GIGYF2 ADH1A MAPK12 IL12B POU5F1 MUC5AC BCL2A1 BSG CD38 PTPRC SDC1 OTC CYP20A1 KIAA0319L FABP1 TLR5 SELENOT ITGA2 TNIP1 TNFRSF10A KIT FECH ENC1 GPX5 PIK3R2 SORD HDAC9 FRZB FIG4 IKBKG ROCK1 DNM2 SFTPB MTTP LANCL1 ASPA HPRT1 RPTOR TNFSF4 CDC25C PGAM5 VIPR1 GLA CIITA ENDOG FCGR3A CHCHD2 EEF2 FIS1 SLC4A1 BGLAP CYP19A1 IL1RAPL2 MRPS34 PLD1 CXCL16 TLR6 VNN1 PFKM SUMO1 TNFRSF11B ACAD8 SELENOP ADRB3 EIF2AK4 LYRM4 ATG5 DHFR CD46 HDAC2 CAPN2 PHYH NEFL YBX1 KL NDUFA13 CX3CR1 C3 ABCC3 TCF7L2 CAMKK2 ACADM TFEB GRIN1 SLC8A1 SIAH1 BBC3 H3C14 NFU1 CACNA2D1 RBP4 UBQLN4 PDE4A SLC7A1 C5AR1 HPSE BMP4 ABCG2 SIRT6 IL6R MAP3K11 FANCD2 NEDD8 YAP1 GDF15 PYCR2 ARNT FMO4 MTA1 DYNC1H1 OSM CPQ RTN4 TAT CXCL2 SORL1 AVP TP53INP1 HRH2 PEX5 CYP4F2 GLT8D1 ACACA HPX IL11 MKI67 IL16 CCR7 ATP5PD SELENOK PKD1 ALDH3A2 SPARC C5 HK1 MT-CO3 ANXA11 VEGFC LBR CD274 ACTN4 MUC1 TEK FYN AREG NEK1 GPX8 HSPG2 MMD NOD2 CANX AQP1 PEPD CD28 FADD JAZF1 ZFAND1 OXTR MAPK13 MRAP

Column: BRB3-15-e70606-s001.xlsx-Table_S2-Unnamed_1
Genes (191): HSPA14 MICB NDUFA9 NME1 CASP4 DSP IL23A IL1B PKM ODC1 MYD88 CTSG FMO2 HSPA6 ZC3H12A ALOX12 PRKCZ CCNF STAT4 VCL LPL CFH DAXX AHR EDNRB CHEK1 UBC ATXN1 CDH5 GAL SCARB1 FOXM1 PNKP SLC19A3 TPM1 SELL GP1BA PRKD2 TRPV4 LPA STK4 XRCC5 PYGM GADD45A GLS2 HK2 BCL2L11 TACR1 CTTN BLK ERO1A CD86 LGALS3 GLS SOCS1 NTF4 SCGB1A1 DES ITIH4 XRCC1 GRIN2A IGF2BP1 HYOU1 GFER PTGIS CYP17A1 UBQLN2 COX15 MCU SLC25A27 PGK1 TBK1 SERPINH1 SFTPD SUMO2 ADRB1 TP73 BAG3 CYC1 SLC11A2 CD69 MUTYH CDH2 CDK4 MT-ND6 LRPPRC NDRG1 TMEM161A RETN PPOX NDUFS7 PF4 PDLIM4 HNF4A BCL6 PPIA SOX2 ABCA1 PEX11B SCP2 ALOX15 IRF5 PLG F5 MSN IL2RB CXCL9 HRH1 INSR VKORC1L1 NDUFS6 HERPUD1 NCAM1 MMP7 SLC18A2 HNF1A CDK6 GSN TNFRSF10B AR FMR1 NQO2 H2BC21 PPARD CHMP2B SULT1A3 B2M SCO2 ERBB2 EPX COA8 ANGPT2 GZMB DNAJB1 NRAS NDUFA10 ELAVL1 CD34 ASL LGALS1 PTX3 ATR DNAH8 PPIG MMP14 FCGR2B TYRP1 ABCC8 TGFA CSK FGF7 DEPDC5 AOX1 BDKRB2 VAPB SMAD2 CALB2 MME SREBF1 NR1H4 FKBP1B ACOX2 FASN MAP3K7 ERCC8 NDUFA1 TPT1 KRT18 PIK3C2A GLO1 APC RHOD PTPN3 GYG1 MYH6 JAK1 STK24 GH1 TRPA1 CCNB1 DIABLO F8 MLYCD JUNB CD55 DDAH1 RAD51 ABCC2 EZH2 FKBP5 MDH2

Column: BRB3-15-e70606-s001.xlsx-Table_S2-Unnamed_2
Genes (192): MAP2K7 SETD2 ATF2 MRPS14 BIRC5 ACTB IRF1 HMGCL PRKAB1 RB1 SMAD4 NFE2L1 TLR9 CCNA2 KCNE1 GRIN2B PXN CR2 HCRT LTF IFNA1 SDHAF2 VIM ADORA2A CARS2 IRS1 MATR3 CYCS TLR3 DLG4 IREB2 PLAT OPRD1 PIK3R1 ATXN3 ENO2 OXR1 LONP1 MMP13 BCHE MAPKAPK3 STK25 CACNB4 S100B DHCR24 PDYN NTF3 RAF1 IDH2 GSTO2 AKT2 DMD ADA HTR2C BMP2 IRAK1 IFNB1 STK39 CNTF SERPINA1 TJP1 EPHX1 FGF1 CXCR4 HSP90AB1 ADCY10 NLRP1 GLUD1 MBP ACTA1 FMO1 DDAH2 HBA1 PTPN22 TGFBR2 CCL4 CXCL10 ITGAL TNFSF10 ELN FDXR MCL1 TNFAIP3 SLC17A5 DNASE1 CSF3 SIRT3 CHUK REST ABCB1 CST3 PDGFRL GSTA4 CDK1 EPAS1 CCN2 CPOX TOR1A KIF1B NDUFS2 BRCA1 SLC25A13 HSPA1B MAPK11 ANG LPO CALB1 HSD17B10 ATF3 NTRK2 CALM3 NDUFA6 RNF112 ERCC6 IGF1R ANXA2 CTSD TGM2 BAK1 ABCC1 MIF EPHA3 ANK2 EIF2AK2 LCN2 PLCG1 MRPS16 CDC42 MTFMT GJA1 GCLM CXCL1 PAH ITGB2 TGFBR1 IGF2R ENO1 DSPP GAD1 GLUD2 ALDH1A1 FCGR2A KCNQ1 NDUFS1 BAD DCTN1 SIGMAR1 ALDH9A1 MT3 E2F1 APAF1 HLA-B NOL3 DAO HTR3A TBP CXCL12 STUB1 CCR6 NDUFS8 BTD APOB ITGB1 CBS OXA1L DRD1 COX6B1 HMGCR MTHFR H2AC18 PCNA HSPB2 CHKA MAP2 MBL2 DRD4 AHSP PEX12 LAMP2 TSC1 GNAS S100A9 ADM MTRFR MAP2K6 FCGR3B CASP7 CSF2 CDKN1B CREBBP GRB2 SRXN1

Column: BRB3-15-e70606-s001.xlsx-Table_S2-Unnamed_3
Genes (196): MB CALR SDHA GDNF HSP90B1 SNAP25 NDUFS3 MT-CO1 TXNRD1 C1QBP FASLG EPO PRDX3 RPS27A CDKN3 MT-ND5 HSPD1 HFE ACAD9 TRDN SHC1 SDHB ABL1 HSD17B4 GLRX DUSP1 PIK3CG MAPKAPK2 TLR2 TF NOTCH1 DBH IL2 PON3 LEP MSRB1 HRAS CNR1 OXSR1 NUDT1 NGF STAT3 PDHA1 CASP1 IL18 DLD THBD FARS2 CHKB ACP1 GLUL CYP2C9 ANXA5 NOX1 MT-CYB PPARA NDUFA12 MT-ND2 IL1A ARG1 MAPK9 EIF2AK3 TREM2 ITGAM ATM CDKN1A NDUFAF2 GSTT1 ELANE SDHD CYP1A2 FN1 CYP1B1 TECRL CREB1 SUOX FUS PRL GPX7 IL1RN P4HB LDLR CRYAB NR3C1 TNFRSF1A DRD2 SDHC GBA1 CYGB SERPINE1 TREX1 TRPM2 EGFR NDUFB8 TTN SLC22A5 CCND1 SELP TUFM AGT PRKCD PRKAA2 ASS1 RHOA GFAP TIMP1 CYP11B2 APOA1 PIK3CA LRRK2 AGTR1 PDE5A ATF6 IGF1 ETFB TXN2 ADCYAP1 TAC1 BLVRB HMGB1 NDUFV2 CDK2 PC TH MT-ND1 HTR2A GGT1 PRKAA1 SOD3 CTLA4 SPP1 CASQ2 HBB ERN1 GTPBP3 KDR IL13 MT-ATP6 MGST1 GSTA1 OSGIN1 RAC2 RAC1 GCDH CTNNB1 MMP9 ATP5F1A CACNA1S NPY MDM2 PRKCB PTPN11 CYP2C19 SLC18A3 SLC5A7 COMT HLA-DRB1 ATF4 TXNIP POMC PTGS1 CS TERT FAS PRDX4 SLC2A1 MAPK8 SLC6A3 NOS1AP HP SRC CALCA ATXN2 CALM1 TSPO C9orf72 HSPA8 BMP6 SMAD3 PRDX1 CDK5 PLAU MSRB2 PTEN LOX CLU AGER EIF2S1 MMP2 SELE ENG NDUFV1 SLC1A3 SLC25A4 HTT CD36

Column: BRB3-15-e70606-s001.xlsx-Table_S2-Unnamed_4
Genes (191): SESN2 SLC6A2 FTL FLT1 ADRB2 NR1H2 OSER1 FMO3 F3 NES KLF4 SELENON EIF2AK1 PTPN1 SGCB FTH1 EPRS1 NR2C2 NOSTRIN BRCA2 EIF4G1 CAMK2G RXRA EP300 RPS6KA5 ERBB4 TRAP1 CD79A ACE2 ANGPT1 FGF2 HLA-DRA PDK1 UCP1 GSTM3 IL3 NAMPT HADHA GSS BCL2L1 UNC13A CD4 TFRC COQ2 CYP2A6 LAMP1 CDH1 CHGA MYLK PVALB PENK NTS MT-ND3 CYP3A5 SLC25A20 NFKBIA PLCB1 MAP2K1 CR1 PRPH EDNRA EIF4EBP1 DDC RPA1 SLC1A1 NRF1 CLEC4A PDGFRB SERPINF1 PPP3CA HTR1A GLRX2 BECN1 NR3C2 PRKN GAP43 PML BLOC1S1 UNG HDAC1 LTA RORA JAK2 MRPL44 BACH1 APOH AKAP9 NTHL1 GSTM4 SESN1 AGRN CAPN3 EPHX2 TNFSF11 HLA-A SGK1 KCNJ2 SLPI CHCHD10 MT-CO2 H6PD GPX2 TRAF2 PIGA IL4 PSIP1 CAMP CFI MAPKAPK5 UBQLN1 SDHAF1 AIF1 RCAN1 EIF2B4 VDAC1 STIP1 RELA SNCB CCK NRG1 ATP2A2 HGF NR4A2 PDIA3 PTK2 ADAMTS13 GPT UCP2 MAPK7 CYB5R3 REN VPS13C TIA1 NGFR ADAM17 CYP27A1 KLF2 DYSF CYP2C8 NPPA GPX4 ACHE XRCC6 GSK3B KRIT1 HBEGF MDH1 RUNX2 PPARGC1A ADH5 SENP3 FXN RPS6KB1 GSTM5 IL15 EGR1 SOCS3 CD40 SLC2A4 TRMT10C DECR1 MAP2K4 MYC CRAT MSR1 CTSB SCARA3 NAT2 TRIM21 GSTO1 TIMP2 RRM2B PFN1 PRKD1 CXCR3 GCLC IL1R1 IL17A CYP11A1 PLA2G7 RNASE3 TPI1 CFTR MFN2 HNRNPA1 PECAM1 CALM2 CYP2B6 OPRM1 UGT1A1 CPT1B

Column: BRB3-15-e70606-s001.xlsx-Table_S2-Unnamed_5
Genes (189): PIK3C3 MGMT XIAP PRKCG APEX1 SYP KEAP1 HAO1 ELK1 CXCL8 CSF1 TALDO1 BRAF CYBA PGD MAP2K3 TSC2 PRDX2 VCAM1 GRM5 NPPB OPTN PPIF DUSP19 CP MMP1 PDIA2 ESR1 HBG2 SMARCA4 PLA2G6 CASP2 PPP1R15A GSTA2 DRD3 LIN28B CFLAR KCNH2 PKLR OLR1 UTRN HSPA1A JUN HSPB1 SIL1 ITGB3 MTR TXNRD2 VTN KCNT1 STAT1 ACE GRN PRKG1 DDIT3 FH QDPR PTS ESR2 NGB CRHR1 TYR TYK2 AKR1B1 TLR7 TSFM SIRT2 ACSL4 PTPA RARA DNAJC13 PON2 BDNF PKP2 UCN PIK3CB HMOX2 NCF1 GRM1 IL33 AMPD1 CAV3 SCN2A OPA1 EDN1 ALDH3A1 DMPK LMNA SIRT1 NOSIP TTPA TARDBP SNTA1 CD80 C4B MECOM TUBA1B IDH1 POLG PLA2G4A CCL11 CRP ARG2 SCO1 IL5 MAP3K5 ICAM1 VASP SLC1A2 DYNLL1 MECP2 NTRK1 BACE1 KRAS AURKA GSTM1 SCN5A HSP90AA1 SMPD1 THBS1 CRH KLRK1 MAPK3 CASP8 SRF PPP5C PYCR1 MAPK10 EIF2B3 PSEN1 TGFB1 CACNA1A POR CCS ALB HSF1 CXCR1 VCP CEBPB GRIA1 MET IDO1 SLC40A1 ECE1 CACNA1C NLRP3 KCNJ5 BCL2 VARS2 CAV1 DRD5 IKBKB NFKB1 PSEN2 ECHS1 STK11 PRDX5 MAOA FOXO1 EHHADH TGFB2 UCP3 TYMP APOE TNFRSF1B FOS ITPR1 CYP21A2 NCF2 XBP1 AKR1A1 ACADS HSPA9 AIFM1 PRNP WRN MMP3 SERPINA3 GSTM2 GSTP1 FOXJ1 CCR5 DNM1L LYN NQO1 PDCD1 HIF1A TGFB3 AARS2

Column: BRB3-15-e70606-s001.xlsx-Table_S2-Unnamed_6
Genes (193): TPH1 PRODH FAM120A KRT8 MYO9A AOC3 UCHL1 VHL BCR KCNMA1 CYP2D6 AQP4 FOXO3 BAX GPX3 ACTN2 OGG1 EGF HTRA2 ISCU TLR8 F2 SST PON1 SQSTM1 MAP3K1 CDKN2A GCH1 IGF2BP2 SNCAIP ATP13A2 NOS3 S100A8 FOXP3 SNCA IL10 ALDH2 PLA2G2A FGFR1 TOP1 SLC6A4 SOD2 MAPK14 ACOX1 CYP1A1 NPM1 EEF1A1 BACH2 ISG15 CASP3 COL2A1 CCL2 NOX4 TAF15 CYP3A4 ETFDH CYBB ETS1 SLC7A11 CYB5A HSPA5 PLAUR OSGIN2 GFM1 MPO A2M NEFH SLC25A1 APP SOD1 ADPRS CAT TNF GAPDH SYK TPK1 GSR TFAM UBE2D2 MYH7 HSPA4 FKRP MSH2 VEGFA PNPT1 SP1 NOS2 GPX1 HADHB FOXO4 GFM2 TLR4 ACO1 NAGS ACO2 MSRB3 NDUFB9 DLST PTK2B PRKCA ACTG1 GLE1 NOS1 G3BP1 VWF PPARG NDUFS4 IFNAR1 MAPK1 MAOB MRPS22 RYR1 ACADL ABCD1 CRYAA SPR INS OXT KNG1 MMP8 ADH1C ADIPOQ AKT1 COX5A BRF2 GHRL G6PD CAMK4 OGDH EPHA4 HAMP UBE2L3 PARP1 IL6 PINK1 MSRA ALAD SLC25A3 H2AX LCAT IFNG CDKN2B PTGS2 XDH CHAT TXN NEIL1 IL2RA CLIC1 MTOR CYP2E1 ALOX5 KCNE2 DNMT1 DAPK1 MT-ND4 LCK TPO RAB5A CD44 CUL1 IGF2 ELAC2 EIF4E HMOX1 MTO1 RYR3 C4A DGKQ NFE2L2 PARK7 NCF4 HADH SETX CCL5 VIP ETFA ACADVL SCN4A PDGFB CPT2 RYR2 CPT1A PRDX6 CASP9 DUOX1 TP53 MAPT TRPV1 CCL3 TTR CUL3 IAPP

Column: BRB3-15-e70606-s001.xlsx-Table_S3-Unnamed_1
Genes (52): EIF2AK3 ITGAM F2 GRB2 HSPA1B IRF1 JAK1 BCL2L11 AGER DDAH2 CRYAA CXCR4 CYP21A2 HMGCL TYMP CACNA1S STAT3 IL2RA SMARCA4 ETS1 PIK3R2 DGKQ MAPK1 CYP20A1 SCO2 XRCC5 IL6 ERBB2 CYBA MAPK11 POU5F1 EIF4EBP1 NDUFA12 MMP9 BAD CDK4 CD40 MICB PARP1 SETD2 ABCA1 SELENOP FYN NPPA PDE4A PRDX5 HSPA1A XBP1 HLA-DRB1 ITPR1 VCAM1 BACH2
